Paper: PMC11671776
Gene lists read by software from the paper's tables and supplementary files (Rummagene). Names were converted to human gene symbols, whatever the organism studied; row order is not kept.

Column: Presentation1.pdf-0-Unnamed_0
Genes (27): AGXT2, ALAS2, GOT1, AHCY, GFPT1, PLOD1, P4HA1, P4HA3, MCEE, ODC1, BPGM, NOS3, OXCT1, ECHS1, DNMT1, NSD1, DOT1L, HMGCL, NSD3, MDH2, AHCYL1, MIF, EHMT2, EHMT1, KMO, BHMT, ALDH1A3

Column: Presentation1.pdf-0-Unnamed_1
Genes (28): NSD2, PSAT1, KYAT1, GLUD2, CNDP2, GPT, KMT2C, CYP1A2, HSD17B10, SRR, ALDH4A1, HMGCS1, PRODH, GLYCTK, ALDH18A1, ALDH5A1, NOS2, MMUT, MRI1, GCSH, PCCA, CAMKMT, GCDH, ALDH1B1, MTR, PRDM7, PCCB, CPS1

Column: Presentation1.pdf-0-Unnamed_2
Genes (27): NOS1, SUV39H1, GLUL, ALDH2, ALDH3A2, ALDH3B2, PLOD2, MAT1A, GCLC, AGXT, HMGCS2, FAHD1, L3HYPDH, KYNU, DDC, ACAA1, GOT2, AACS, NIT2, ALDH3B1, GAD1, PGAM1, CKMT2, ACAD8, GNMT, KYAT3, GCLM

Column: Presentation1.pdf-0-Unnamed_3
Genes (28): ACADSB, CARNMT1, ADH1A, GATM, ACADM, ASNS, SAT2, IDO2, CAD, CHDH, KMT2D, LDHB, RIMKLB, PYCR2, AOC3, ACAT2, DBH, GAD2, EZH1, LDHA, AMD1, ACAT1, GCAT, ACADS, ALDH3A1, ADH5, FOLH1, ACMSD

Column: Presentation1.pdf-0-Unnamed_4
Genes (26): CAT, MPST, HYKK, GSS, COLGALT1, GSTZ1, DLST, GRHPR, DHTKD1, CKM, HAL, MTAP, APIP, HAAO, GPT2, EZH2, GLS, PLOD3, ALDH6A1, PRODH2, BHMT2, AMT, PRDM9, ALAS1, ASRGL1, HADHA

Column: Presentation1.pdf-0-Unnamed_5
Genes (27): BCAT2, ADSS1, EHHADH, SDS, GLDC, ALDH7A1, AFMID, ADSL, CBS, ARG1, ASH1L, ADH7, MDH1, ASS1, CNDP1, PNMT, HADHB, AZIN2, AOC1, SDSL, GLS2, SHMT2, HDC, COLGALT2, ADSS2, ADI1, CKMT1A

Column: Presentation1.pdf-0-Unnamed_6
Genes (27): BBOX1, CYP1B1, AGMAT, CYP1A1, SMOX, ALDH9A1, DAO, BCKDHB, SETD1A, MCCC2, IL4I1, ALDH8A1, TAT, PSPH, ASL, BCKDHA, PPAT, ASMT, DBT, INMT, IDO1, CTH, PHGDH, HIBCH, HADH, MCCC1, BCAT1

Column: Presentation1.pdf-0-Unnamed_7
Genes (25): LDHAL6B, HOGA1, CKMT1B, GLUD1, AUH, AOC2, HNMT, PHYKPL, ARG2, ADH4, ADH1C, PRDM2, CDO1, AANAT, KMT2B, COMT, TDO2, DCT, ACY1, AASS, SMS, IVD, DNMT3B, AHCYL2, HPD

Column: Presentation1.pdf-0-Unnamed_8
Genes (12): SRM, PIPOX, ASPNAT, TMLHE, SMYD3, PYCR1, RIMKLA, TPH1, SAT1, LRTOMT, TPO, PRDM6

Column: Presentation1.pdf-1-Gene
Genes (16): ACAD8, AOC3, ALDH2, PPAT, HDC, AGMAT, MIF, MAOB, KYNU, INMT, ASPA, TYRP1, PSPH, GCLC, GCLM, ADH1B

Column: Presentation1.pdf-3-Unnamed_0
Genes (20): LRRC7, CSMD2, ERICH3, COL5A2, MUC17, FLG, PCDH11X, FAT3, ANK2, USH2A, DNAH8, TTN, TNR, KRAS, TP53, XIRP2, ADGRG4, ZNF804A, PCLO, ZNF831

Column: Presentation1.pdf-3-Unnamed_2
Genes (20): RP1L1, PAPPA2, ERICH3, NAV3, TP53, COL11A1, MUC16, TNR, KEAP1, NPAP1, MUC17, APOB, ZFHX4, PTPRD, DMD, ZNF804A, ANK2, RYR1, CDH10, FAT4
